Paper: PMC2936315
Gene lists read by software from the paper's tables and supplementary files (Rummagene). Names were converted to human gene symbols, whatever the organism studied; row order is not kept.

Column: 1477-7827-8-104.nxml--Gene
Caption: Reverse Transcription kit (Qiagen, Venlo, The Netherlands). Specific oligonucleotide primer pairs used to amplify TAC**1**  Sequences of forward (F) and reverse (R) primers of indicated target and reference genesTAC1α/δTAC1β/γTAC1TAC3TAC4αTAC4v1αTAC4v2β-TAC4δ-TAC4γ-TAC4MMEMMEL1ACTBACRCD4
Genes (8): ACR, ACTB, CD4, MME, MMEL1, TAC1, TAC3, TAC4
